Source: Rummagene, which extracts columns of genes from supplementary tables. Genes are given as human symbols even where the study used another organism, and not in the table's order.

Genes (9): NOXO1, NOX1, RAC2, CYBB, NOX5, NOX4, NCF2, RAC1, NCF4
Column: nihms936757.nxml--Gene
Caption: **Table 3**  Gene-based associations of NADPH oxidase related genes with longitudinal BP phenotypes in the GenSalt studySBPNCF2RAC1NOX4NOX5NOXO1NCF4RAC2NOX2NOX1

Paper: PMC5889722
